Gene lists read by software from the paper's tables and supplementary files (Rummagene). Names were converted to human gene symbols, whatever the organism studied; row order is not kept.

Genes (15): CDC6, NAGLU, VPS25, TMUB2, P3H4, MED24, ATXN7L3, PLCD3, UBTF, G6PC3, AARSD1, ADAM11, TMEM106A, NAGS, GRN
Column: pone.0003007.s002.xls-Breast_Cancer_Cell_Lines-GENE
Caption: 5 and glioblastomas (n = 16). RT-PCR experiment results are detailed in supplementary data **Table S2**  Summary of PCR confirmation results for a randomly selected cohort of outlier exons(0.04 MB XLS)  Click here for additional data file

Genes (52): MBD1, SLC25A12, ZNF160, CELF5, COL20A1, SDK1, MPRIP, PLEC, RGS3, KCNMA1, SBF1, SPTBN2, OPLAH, DTX1, GBP3, MYG1, ZNF598, FCGBP, PRMT3, PTPRO, PARL, RAB11FIP3, REPS1, ITSN1, TMEM131L, SCAP, COL27A1, ZNF653, DGKD, ATG4D, PIGQ, NOS1AP, JAK3, CDAN1, DHRS4, DLG5, ADGRD1, DCLK1, E2F7, NALCN, THAP4, NFE2L1, KCNH2, LRP8, PPIP5K1, RPAP1, SLC25A23, RERE, PNPLA2, TLE2, ECEL1, MYO10
Column: pone.0003007.s002.xls-Glioblastomas-GENE

Paper: PMC2500185
